Paper: PMC12079437
Source: Rummagene, which extracts columns of genes from supplementary tables. Genes are given as human symbols even where the study used another organism, and not in the table's order.

Column: ADVS-12-2413019-s002.xls-supplemental_table_S2-Unnamed_7
Genes (428): TFF2, ANPEP, GOLM1, VWA5A, VIM, CYP3A5, S100P, TNFRSF17, ANXA10, VSIG2, TMEM176B, C1QB, SPAG4, ADAM28, AEBP1, RALGPS2, ITM2C, ITM2A, B4GALNT3, SPCS2, EZR, CD2, H2AZ2, ALYREF, HLA-DRB1, ARL4C, S100A9, FCER1G, CAMK2N1, EVL, MYL9, GZMB, FCER2, SYTL2, PECAM1, TCF21, GKN1, RASEF, PCK1, NINJ1, TFF1, CD52, KRT18, LY86, IL1B, KRT19, GNG11, CD37, RAN, TOP2A, HPGD, G0S2, CDC20, ANXA1, FABP5, NQO1, KLRB1, FKBP1A, GSN, MS4A6A, FOSB, H2AC13, TPSD1, HSP90B1, PRAP1, IGLL5, IL32, H1-5, TSPAN8, ARHGAP18, BCL2A1, BANK1, DPT, AIF1, POSTN, COL6A2, TIMP1, NCF1, APOD, PLEK, H2AZ1, BTG1, EPAS1, MKI67, CLDN3, SOD2, CDKN3, PTPRC, NUSAP1, REG1A, RNASE1, EPCAM, MUCL3, MS4A7, SLC44A4, FKBP2, LMNB1, ADGRL4, BLK, GZMM, IFITM1, UBE2S, SFN, MUC5AC, TPM2, MGP, SMIM22, SPINK1, CD3D, PTGS1, SSR3, CENPF, UBE2C, NNMT, S100A6, HLA-DPB1, LGALS3, CRIP2, CYTIP, SULT1C2, FLT1, CPA3, CEBPD, CXCL14, SMIM14, TYMP, MCM7, TMPO, TXNDC5, DDX39A, FCRLA, MMP2, NHERF2, MAOB, CTSB, RUBCNL, ATP1B1, LIMD2, C19orf33, DNMT1, SAT1, LYZ, LY9, HLA-DMA, ENG, APOE, CLDN7, LAPTM5, AFF3, CTSZ, CLU, CLDN4, PHGR1, HLA-DPA1, ASS1, GPX2, CALD1, HLA-DRB5, FXYD3, KIF22, CD247, MUC1, SOCS1, CA2, SERPING1, HCK, ELF3, ARHGDIB, PGC, EGFL7, HSPG2, CD74, CFD, VILL, NKG7, C5AR1, HLA-DMB, VWA1, SOD3, RAMP3, PERP, FYB1, RGS13, H4C3, KRT17, MYBL2, CCN2, CYSTM1, SERPINF1, MZB1, TYMS, TNFAIP3, LTC4S, ESAM, BIRC5, IGFBP5, HDC, SELENOM, PLAUR, RBM38, CD14, SRGN, SH2D2A, STARD10, GKN2, IGFBP6, HMGB1, SPINT2, CAPG, AREG, TMEM176A, DCN, LAPTM4A, A2M, CD69, IFITM3, SARAF, LOC102723407, KRT8, LGALS1, GALC, KIT, HMGN2, CLEC14A, COL3A1, TM4SF1, CD7, C1QC, NFKBIZ, REG4, ALDOB, CAVIN2, CD96, ACKR1, SLC24A3, PRF1, PHLDA2, CD24, IGSF6, CCN1, TAGLN, CD9, BHLHE40, JSRP1, RHEX, CD22, TYROBP, MAD2L1, ALOX5AP, TUBB, H2AX, ETS1, LMNA, SPRY1, IRF8, ALOX5, CCL4L2, SPOCK2, CST7, ZWINT, UCP2, IGFBP7, MEF2C, UBE2J1, SOX18, CENPM, CD8A, FCGR2A, TPSB2, RAC2, MISP, SSR4, KLF5, MS4A2, IL7R, FPR1, CLDN5, MS4A1, SERPINA1, CDK1, SPCS1, NR4A1, CCL4, HLA-DRA, C1R, COL1A1, TPX2, SEC11C, KRT20, CSF1, XBP1, LYN, GLUL, S100A16, CEACAM5, VPREB3, PRSS23, LST1, PLAC9, CDHR5, CAPN8, NAMPT, HMGB2, ANP32E, SERPINE1, CD79A, DUT, TUBA1B, CKS1B, PSCA, JCHAIN, CD68, SPARCL1, S100A4, PIGR, CD3G, COXFA4L3, TIMP3, EPS8L1, FCGBP, POU2F2, ACSL4, RAB31, C1S, ZEB2, PTPRCAP, SMAP2, DERL3, TFF3, STMN1, HPGDS, CRISPLD2, IFI30, CD3E, DUSP2, RANBP1, CAV1, MDK, FCMR, IGFBP4, FABP2, LGALS9C, HNRNPA3, SYTL3, HERPUD1, HYAL2, CXCL8, MUC3A, PTGS2, IFI27, SPARC, GEM, CLDN18, ECSCR, CCNB2, CXCR4, SDF2L1, CLEC3B, LCK, CST3, ANP32B, LTB, PRDX4, CTSE, CD19, HLA-DQB1, BCAS1, CD320, MUC17, RRM2, TENT5C, C1QA, REL, CD83, RARRES2, TSPAN1, NPC2, PCLAF, FKBP11, CALCRL, COL15A1, HLA-DQA1, TNFRSF13C, S100A14, CORO1A, TPSAB1, FBLN1, MFAP4, IL33R, FABP1, COL6A1, S100A8, SLC18A2, MLPH, CAVIN1, FYN, RNF130, APOC1, LUM, LGALS4, CCL5, SPI1, NPDC1, AKR1B10, AGR2, S100A10, NR4A2, GZMA, PTTG1, VWF, PLVAP, GATA2, CD93, RAMP2, KPNA2, CCDC92, VSIG1, COL1A2, LEPROTL1, COL4A2, RHOH, SLC25A5, DUSP5, SIGLEC6, SPINK4, COL4A1, HCST, CTSS

Column: ADVS-12-2413019-s002.xls-supplemental_table_S3-Unnamed_7
Genes (432): PGA4, FEV, ATP5F1B, FGB, FABP2, RAB26, ATP5PF, APOC3, ADIRF, RPL39, ATP5F1A, CHGB, RPL6, NPDC1, GOLM1, KRT7, SLC9A1, ARFGEF3, ZG16B, CENPW, MUC1, ATP1B3, TMPRSS15, HLA-DPA1, SPARC, MGP, MUC4, IFITM2, TPSG1, MYO7B, SLC15A1, SLC25A4, RPL13A, MT1E, MUC6, GLUL, ANXA13, RAP1GAP, RANBP1, ERO1B, CLDN18, GUCA2B, C12orf75, BEX1, RPL34, CAMK2N1, SSR4, HEPACAM2, JCHAIN, TM4SF4, CXCL1, MUC5AC, PHGR1, MSMB, CREB3L1, SCGB2A1, DIRAS3, CKS1B, COL3A1, NKX6-3, PCK1, UQCRFS1, RPL5, VSIG2, TUBB, MPC2, AOC1, TFF2, RPL30, SCD, IGFBP7, C6orf58, ABCC3, RPL35A, TPD52L1, CLU, RPLP0, IFITM1, HSPA1A, GAST, RPS18, S100A8, RPL7A, ABCC5, RPS4X, MDH1, ITLN1, ALDOB, RBP4, KLK1, STX12, ACSL5, RBP2, G0S2, CCL5, TTR, PCK2, CTSL, RABAC1, CSTB, EIF5B, FCGBP, RPL8, LRRC26, SLC5A1, BNIP3, FBL, ZNF428, COBLL1, RPLP1, MT1H, FGA, S100A10, RPL36A, ISCU, DEPP1, EIF3L, CYC1, MUC3A, RPL37, CA9, CDHR5, SMIM11, C2CD4B, UQCRH, MGLL, ESRRG, GMDS, C3orf85, STMN1, EEF1B2, CEACAM6, COL1A2, TBCA, AHNAK, ELAPOR1, SERPINA1, SELENOP, SLX9, COX6C, CCL2, CCL4, REG3A, LYPD2, SLC60A1, BTG2, NTS, CYBA, ALDH1A1, SULT1C2, INSL4, RPL13, MIF, GNLY, SET, RPL23A, COX7C, RPL7, COX7B, KRT20, DLL1, AKR7A3, EGR1, CXCL17, SPINK4, RPL37A, VDAC1, CRYBA2, HMGB1, TFF1, KCNE2, ATP4A, NDUFV1, PAX6, RPS2, SRGN, LTF, PSCA, PIGR, C12orf57, SPATS2L, CFD, SH3BGRL3, NR4A1, RPS12, VSIG1, NDUFA10, GDA, FAM162A, MUC13, MT1F, ECI2, LIPF, PLTP, GLOD4, ABLIM1, RBM8A, TXN, ST6GALNAC1, HSPA8, AQP3, CDC42EP5, LCN2, GP2, RARRES2, ATP5MC1, RPL12, ZG16, UQCRQ, MUC17, SYTL2, MICOS10, TMEM141, SST, SFRP2, CREB3L3, PHLDA1, RPS23, S100A9, RPL27, SDHC, PSAPL1, GPA33, CKB, DDC, YBX1, IFITM3, IGFBP2, SULT1A2, CES2, ANKRD36C, HLA-DRB1, CIDEB, MUC2, AGR2, CD55, RNF213, HSPE1, AQP5, FGG, NME2, ATP2A3, ALDOA, RPSA, CDHR2, MALL, C16orf89, CLDN4, RPS7, TCEA3, PCSK1N, GKN2, COL1A1, TUBA1A, RASD1, CAPN8, MT2A, GPX2, RPS19, CKM, IL32, CBLIF, DUS1L, APOL1, SCGB3A1, H2AZ1, UQCRB, GSTA1, TCN1, SHISAL2B, RPS8, NDUFB8, RPS15A, GAPDH, ATP5F1C, NPM1, BPIFB1, HLA-DQA1, SERPINA3, RPS28, ACP5, COX7A2, CES1, PDK3, GHITM, SGSM3, REG1A, RPS13, RPL22, HADHB, SCG5, C11orf58, BCAS1, HSPD1, RPS21, FMN1, RPL21, RPS14, PAM, FAM3D, ARID5B, PTMS, RPS27A, NEURL1, STK32B, PRAP1, SMIM24, DCXR, LYZ, SI, LGALS4, CHIA, REG4, XBP1, LGALS9C, RPL19, CHGA, TM4SF20, ATP4B, EEF1G, VIM, PGC, AZGP1, HLA-DRA, UBD, GLIPR1, APOB, GSN, FMOD, PDIA2, ANPEP, FABP1, SEC11C, CA2, MS4A8, PRR4, CXCL8, CD74, REG1B, RHOV, APOA1, GDF15, TPH1, ATPAF1, SLC25A5, MUCL3, RPS24, CXCL3, CYP3A5, APOA4, RPL35, PGA3, CPE, SLC6A19, A2M, DCN, RAN, KLK8, CLCA1, RASEF, ENTPD8, SCGN, SELENOM, VILL, INSM1, REP15, TENT5A, WFDC2, SCG2, COXFA4, PLXNB2, SLC5A5, RNASE1, KCTD12, SERPINB3, DUOX2, MT1G, DMBT1, SCG3, LGALS1, CACNA1A, CCL4L2, ASS1, MIA, CYP2D6, FGL1, CYP3A4, CAPN9, NUPR1, MUC5B, QDPR, MT1X, HPCAL1, SPDEF, COX5A, ITPR3, FABP5, NUCB2, ATP5MC3, CXCL2, CA1, MLPH, HAP1, RPS3, GKN1, PDILT, RPL22L1, UCP2, KRT17, RPS27, MT1M, FKBP5, PPIA, RPLP2, CLDN3, LGALS9B, EPS8L1, DDX60, ARHGDIG, CXCL14, RFLNA, LDHB, IDH2, FOXQ1, OLFM4, UBE2C, PGA5, TFF3, HES6, PLA2G2A, FER1L6, CDKN1C

Column: ADVS-12-2413019-s002.xls-supplemental_table_S4-Unnamed_7
Genes (269): ZFAND2A, RPA3, IL26, TIGIT, FOS, CTSC, RPL3, HSPA1B, SIVA1, CXCR5, LDHB, TYMS, PARP8, SNX9, SMCO4, UGP2, CCL5, TXN, CHI3L2, RASA3, TOX, AUTS2, ZEB2, CAPG, STMN1, NFIL3, H2AC13, PARP1, TMEM167A, GK, HSPD1, IFI6, GPR18, PTMS, CD27, CH25H, RPL39, TOX2, RIPOR2, GBP2, PGM2L1, ANKRD28, CXCL13, UHRF1, ID3, ARMH1, NR4A2, KLF6, TUBB, TCF7, RPS27A, TNIK, NFKBIZ, TNFRSF4, LAPTM5, NAB1, ACTN1, DOK2, SESN3, RGCC, RPL13, JAML, MYADM, DUT, TFF1, GNLY, CKS1B, LAT, AHNAK, HIF1A, ABLIM1, CTLA4, ENO1, ITPKB, KIAA0319L, NFATC1, ANXA1, ALYREF, MAF, NR3C1, CCR8, IFNGR1, DNPH1, FEN1, GZMA, JUN, MT2A, TIAM1, CARD16, ACP5, CCL4, CEBPD, SEPTIN6, ITGAE, PKM, HSPH1, GPR65, COTL1, TNFRSF9, SRGN, BAG3, PTTG1, ABI3, FAAH2, MCM5, PFN1, CD69, SERPINH1, LAG3, MCM7, TNFRSF18, TYMP, IGFBP4, RAP1B, CD74, S100A6, RPS28, DNAJB1, S100A10, HLA-DRB1, KLF2, PTPN13, TMIGD2, TK1, RPS5, ITGA4, SH2D1A, MAST4, IL17F, ID2, PASK, IL7R, LAYN, IL1R2, CCL20, TNFSF8, S100A11, RPS12, MKI67, RBPJ, RPS3A, LEF1, HES4, NMB, IL32, ANXA2, KLF3, ADGRE5, S100A4, ZFP36, GINS2, IKZF2, TBC1D4, ERN1, H1-5, MCM2, EVL, GBP5, RPL14, VIM, GAPDH, RPL18A, ZNF331, CXCR6, FKBP11, SESN1, IL17A, CCR7, RPL19, EEF1B2, MGAT4A, SLC1A4, CACYBP, BHLHE40, H2AC14, ZFP36L2, RPL11, NUSAP1, HSPB1, RNF19A, KLRB1, CD8A, CENPF, PPP1R15A, IL6ST, LITAF, RPL36A, PRR5, RPS18, MYBL1, SYTL2, FKBP4, H2AZ1, RPL32, TOP2A, DUSP4, SAT1, DEK, RPL30, CD55, H2AC11, BTG3, TGFB1, RPS21, NKG7, SOX4, IL2RA, GPR25, ZFP36L1, HOPX, HSPE1, CTSH, JUNB, RPS23, ASB2, RPS13, TNFAIP3, S1PR1, COX5A, SELL, CRIP1, GPR171, EGR1, RPL36, MAP3K8, CD3G, BATF, GEM, FTH1, RGS1, RPS3, MAGEH1, FABP5, ITM2A, FKBP5, NFKBIA, FOSB, TSHZ2, RPL34, HMGN2, LMNA, RANBP1, MCM3, PABPC1, LAIR2, NOSIP, FOXP3, RPL5, SC5D, RASGRP2, CD3D, PCLAF, LYST, HSPA1A, CD70, PCNA, ENTPD1, PRDM1, CD200, PIK3R1, GZMB, UBE2C, FYB1, HLA-DQA1, HSP90AA1, SIRPG, TUBA1B, TNFRSF1B, ANAPC11

Column: ADVS-12-2413019-s002.xls-supplemental_table_S5-Unnamed_7
Genes (252): LAG3, MYBL1, LTB, TAGAP, CCR6, CKS2, RRM2, ACP5, CDKN3, MCM7, ERN1, LMNA, TENT5C, ZFP36L2, NIBAN1, TK1, BHLHE40, FCMR, FAM3C, RASA3, DUSP2, SATB1, LCP1, PIM1, KLRD1, CERK, DUSP1, STMN1, KLF3, SPOCK2, VCAM1, P2RY8, CDK1, TMPO, TYMS, NEU1, FABP5, FKBP11, TNF, PHLDA1, TNFRSF9, DOK2, H1-5, TUBA4A, RBPJ, BEST1, MICOS10, RORC, KLRC1, KLRG1, DUSP5, CDC20, TCF7, DNAJB1, CCL3L1, NDUFB8, DUSP4, CEBPD, CARS1, KDM6B, XCL2, SMC4, FOSL2, KIF22, SNAP47, KIR2DL4, NFIL3, RPS10, PIK3R1, FKBP4, NR4A3, HSPH1, CLSPN, CCNA2, CD27, IL7R, DKK3, IL23R, HLA-DPA1, LST1, JUN, SPRY1, TPX2, HMGB2, KLF2, CMC1, HAVCR2, CARD16, MT2A, RORA, ANP32B, CD44, ASPM, PLAAT4, ZBTB16, TOB1, IFNG, CTSH, CCL20, LDLRAD4, CXCR5, KLRC2, CENPM, HLA-DRB1, CD28, CREM, HSPE1, PTGER4, HSPB1, H2AZ1, GZMB, GAPDH, LYST, PTGER2, HLA-DQA1, LAT, PELI1, SELL, RPS29, AHNAK, FOSB, H4C3, SAMD3, AQP3, RAPGEF6, SERPINH1, WDR83OS, VIM, CENPF, CD69, TSC22D3, DUT, ZNF683, MCM5, KLRB1, RPS20, TUBB, GZMK, PLPP1, SEPTIN7, USP36, PLEK, TOP2A, CCL4L2, HMGN2, FOS, SEPTIN6, IL4I1, MICOS13, CD52, TXNIP, CD55, SCML4, SNX9, HSPD1, TUBA1B, TOMM6, HSPA1B, SEPTIN2, XCL1, RESF1, TLE5, PHACTR2, GZMH, CTSD, CXCL13, HSPA8, ZWINT, PKMYT1, TNFRSF25, FTH1, G3BP2, TRAT1, NFKBIZ, TMIGD2, EIF4A1, AUTS2, CTLA4, SH2D1A, CD83, HOPX, HMGB1, SMIM3, RGS2, HSPA1A, NCR3, DNAJA1, CCNB2, NFKBIA, AREG, CD74, JCHAIN, SEPTIN1, ENTPD1, FCRL3, HLA-DQB1, RPL36A, HMOX1, H1-4, THBS1, SOD1, HSPA6, ID2, CKS1B, TNFSF9, CITED2, CCND2, PGC, SLC4A10, HLA-DRA, IGFLR1, CACYBP, NUSAP1, KLRK1, CLDND1, IL2RG, PRR5, LAYN, PLEC, RPL13A, CD8B, GPR65, PCNA, DUSP16, TPI1, NFKB1, IFNGR1, H2AC13, IL2RB, MKI67, H2AZ2, CD5, RANBP1, SEPTIN9, GNLY, CXCR4, UBE2C, NKG7, SIRPG, CCL4, ENC1, JTB, CCR7, TIGIT, BAG3, HSP90AA1, FURIN, CST7, GEM, PCLAF, ZFP36L1, PTTG1

Column: ADVS-12-2413019-s002.xls-supplemental_table_S6-Unnamed_7
Genes (332): DUSP5, EGR1, FOLR2, S100A8, NUB1, IL1B, CXCL8, CD1C, KLF2, UPP1, A2M, KIF2A, PPA1, PTGS1, CSF3R, VSIG4, MRC1, APOC1, RNASE1, YWHAH, CLEC10A, RNF149, RPL10A, TTN, C1QA, CXCL9, TREM2, GGTA1, CD163L1, TUBA1B, SYNGR2, EIF4A1, LDHA, BLVRB, IFITM1, CTSA, AKAP13, TMSB4X, YPEL3, MERTK, HLA-DRB1, LILRB4, MARCKSL1, C1orf122, COTL1, CXCL5, S100A9, FLNA, ANP32A, RPS18, SLC25A37, CTSC, PHACTR1, F13A1, SELENOP, COXFA4L3, NRARP, CPD, SLC40A1, RPS27L, ATF3, RAMP1, ATP13A3, MX2, C1QB, LGALS2, BIRC3, PLEK, OSM, TMSB10, CRIP1, MAOB, LTC4S, IVNS1ABP, TRIB1, NLRP3, PLAC8, IFI27, MAF, PSAP, ANXA5, TIMP2, LYVE1, GPR183, BACE2, LITAF, PLTP, SEC61B, GRN, JCHAIN, PDE4B, SLC24A3, CCDC92, CTSD, CXCR2, APOE, CD300E, SOCS1, CAVIN2, LAPTM4A, MMP12, NAMPT, TUBB, RPL18A, CXCL1, IL33R, NR4A1, ACTB, INSIG1, ANXA2, MIF, VAMP8, LGALS1, PLD4, TIMP1, TBC1D4, CD74, TSC22D1, CCL19, LYZ, RGCC, GPR34, DAB2, TAGAP, IFITM2, ADAMDEC1, TNFAIP3, CXCL2, MMP7, LAMP3, CD9, PROK2, TUBA1C, CTSZ, RASSF4, GADD45A, SLAMF9, FCER1A, APOBEC3A, CTSB, CCL4L2, FCGRT, ACP5, CST7, KDM2B, FTH1, S100B, YBX1, TNFAIP6, LGALS3, ALDH2, SMCHD1, LAD1, IL1R2, HLA-DQB1, PLD3, MT1X, CST3, LIPA, RHOB, MT1F, SIGLEC6, CCL2, EREG, MNDA, HLA-DQA1, GALC, NPC2, TPSAB1, RAB9A, PPBP, THBS1, RPL3, EBI3, SPP1, PI3, TSPAN33, PKIB, LSP1, GDI2, NUPR1, CCL20, NFKBIZ, SELL, TREM1, PGC, CSF1R, DAPP1, SAMHD1, MS4A2, MT1G, HPGD, CMTM2, AQP9, FGL2, CTSL, LMNA, SEC61G, ISG20, TPSB2, FCN1, CCL3, FSCN1, IL7R, MT2A, HPGDS, JAML, ATOX1, FCGR3B, TMEM176B, TMEM176A, BHLHE40, PDK4, MYADM, TPSD1, RPS6, MAFB, SLC25A5, CKB, RAB27B, PLAUR, EGR2, FTL, G0S2, S100A12, TXN, MCEMP1, MGLL, HERPUD1, ARL4C, CPA3, UBD, ACTG1, CSTB, AKR1A1, EEF1B2, HLA-DPA1, GRSF1, H3-3B, TNFRSF1B, FABP5, HDC, MS4A6A, FPR2, HLA-DRA, MS4A4A, CCL3L1, GATA2, CSF1, HLA-DPB1, GSTP1, CCL22, IDO1, HCAR3, CD69, RPS3A, CXCL3, TGFBI, KLF4, GADD45B, TRAF1, ALOX5AP, IL1RN, HLA-DRB5, STAB1, ANXA1, IRF4, CCR7, C1QC, CCL24, RPLP0, KIT, TFRC, CPVL, LGMN, FPR1, VWA5A, FN1, CCL18, VCAN, MXD1, RGS13, UCP2, HLA-DMA, DNASE1L3, PRDX1, MT1E, S100A10, AREG, EEF1A1, CD14, HMOX1, CD68, RHEX, CFD, SLCO2B1, ANPEP, CD40, GPNMB, PLA2G7, IL32, GCA, EZR, SLC39A8, BCL2A1, FOSB, SERPINB9, ANXA6, CTSG, AP2A2, STXBP2, CD163, RPS2, SLC18A2, MMP9, SOD2, SYTL3, RETN, GAPDH, CCL17, TUBA1A, RPS19, CLU, MS4A7, SLC11A1, CD1E, SIGLEC1, TIMP3, RPL4, CORO1A, JUN, LILRB5

Column: ADVS-12-2413019-s002.xls-supplemental_table_S7-Unnamed_7
Genes (279): CXCL14, CEMIP, SFRP2, SLIT3, HSPB1, COL7A1, COL18A1, UBD, GREM1, IRF1, MMP1, FBN1, SULF1, TCF21, FBLN1, CST3, MCAM, TM4SF1, ISLR, HSPB6, DDIT4, GAPDH, CXCL3, FABP4, EFHD1, PLPP1, ADIRF, RBP1, TNFAIP6, CEBPD, PLA2G2A, CTHRC1, MAP1B, PTCH1, NR2F2, SORBS2, CKB, TINAGL1, SEPTIN4, COX4I2, MXRA8, CCDC107, NPNT, HOPX, IGF1, TGFBI, MYOC, BMP4, TIMP3, ABLIM1, ACTG2, CCL21, CSRP2, SFRP1, ADAMTS1, ANGPTL4, GJB2, HTRA3, SOSTDC1, LAMA2, TMEM158, SOD2, CLEC3B, WNT4, DBNDD2, HSPA1A, GJA4, UAP1, PDLIM1, GSN, CA12, SLPI, SRPX, ASPN, INHBA, HSD17B6, C16orf89, CCL2, BGN, CCL11, SNCG, TMEM176A, CHI3L1, SYNPO2, LPP, HIF1A, CSRP1, LSP1, COL12A1, ITGBL1, TPM1, THBS2, C3, NOTCH3, PPP1R14A, TRPA1, PDGFRA, CXCL6, HSPA5, MMP3, COL8A1, MT1X, ARHGDIB, COL4A2, CHPF, FTH1, HHIP, RSPO3, IGFBP2, GPNMB, COL1A1, PCSK7, RGS16, CLU, MYH11, CILP, GEM, COL3A1, PTGER2, CD82, WFDC1, CD36, PDGFRB, PHLDA1, PI15, GADD45G, BCAM, AGT, HES4, PDLIM7, PLAT, TPI1, F3, BMP2, DMKN, BAG3, G0S2, DSTN, CCN5, SERPINH1, MT1M, CRABP2, WFDC2, COXFA4, TIMP1, NFKBIA, COL14A1, TSPAN12, SLC16A3, MYL6, FHL1, DEFB1, MT2A, ID4, C1QTNF3, COL10A1, ACSL4, ADM, SOCS3, IGFBP3, SMTN, CXCL8, TAGLN, MYLK, PGK1, EFEMP1, ADH1B, PLAU, ENO1, C7, ECRG4, THY1, COXFA4L2, HSPH1, OGN, TNFAIP3, SERPINE2, TPM2, PDGFD, HAPLN1, CXCL1, FLNA, CSF3, CCN2, S100A8, LTBP1, ITM2C, ACTN1, SPON2, ITM2A, ACTA2, SFRP4, COL23A1, CNN1, PI16, ETS2, RERGL, PLAC9, ILK, MGST1, HIGD1B, ENHO, CTSC, CFD, EDIL3, CRIP1, RGS10, COL4A1, TMEM132A, PDLIM3, NSG1, HSPA1B, APOE, HSPA6, ACTB, PRUNE2, CCL26, CST1, MFAP2, MYOCD, CD248, PKM, MGP, GPM6B, ITGA8, MT1F, CXCL12, COXFA4L3, DCN, MMP19, HSD17B2, KCNMB1, IL7R, SAA1, COL1A2, PHLDA3, POSTN, TMEM176B, MT1E, IL32, CD55, TNXB, IGFBP7, LMOD1, VSTM2A, RARRES1, SORBS1, MFAP5, ENPP2, RGS5, TCEAL4, CRIP2, CXCL5, TCIM, PRELP, S100A10, TNC, SPARC, EMID1, IGFBP4, TGFB1I1, MMP10, CCDC80, HSP90AA1, STC1, DNAJB1, IGFBP6, STEAP4, IL24, CD34, MIF, IER3, FNDC1, FRZB, MYL9, RAB31, FN1, DES, FBLN2

Column: ADVS-12-2413019-s002.xls-supplemental_table_S9-Table_S9_Primers_in_this_study
Genes (15): NANOG, CD24, MDK, ALDH1A1, ANPEP, POU5F1, CLDN3, SOX9, AREG, SOX2, CD44, ERBB2, CENPW, OLFM4, PROM1
